Source: Rummagene, which extracts columns of genes from supplementary tables. Genes are given as human symbols even where the study used another organism, and not in the table's order.

Genes (17): ADH1B, CD24, CD36, CDH1, COL11A1, DSP, EPCAM, EPPK1, ESRP1, FABP4, FHL1, KRT19, LEP, LPL, PCK1, RBP4, TFAP2A
Column: v1.xml-Table_1-Gene_symbol

Genes (18): ASPN, BTBD3, COL10A1, COL3A1, COL6A3, DAZAP1, KDELR2, LUM, MAGI1, MUCL1, POSTN, PPM1H, RPL7, RPS3, SFRP2, SULF1, TNFAIP8, TUBB2B
Column: v1.xml-Table_2-Gene_symbol

Genes (10): ATP1A2, COL10A1, COL1A2, CXCL10, HBB, MMP1, POSTN, PPM1H, SULF1, TNFAIP8
Column: v1.xml-Table_3-Gene_symbol

Genes (10): ACTB, EEF1A1, FASLG, PSMD2, RPL18, RPL7, RPL8, RPN2, RPS3, RPS3A
Column: v1.xml-Table_4-Gene_symbol

Genes (10): ACTB, COL1A2, EEF1A1, PSMD2, RPL18, RPL7, RPL8, RPN2, RPS3, RPS3A
Column: v1.xml-Table_5-Gene_symbol

Genes (6): COL3A1, EEF1A1, ITGB6, RPS3, SFRP2, SLC25A3
Column: v1.xml-Table_6-Genes

Paper: PMC13630360
